Source: Rummagene, which extracts columns of genes from supplementary tables. Genes are given as human symbols even where the study used another organism, and not in the table's order.

Genes (12): CD274 CD6 CTLA4 CXCL13 HEY1 IFIT2 IL6 LAG3 OAS1 STAT1 TAP1 TDO2
Column: 814.nxml-Table_1-PD-1T_signature_genes; ccr-23-1061_supplementary_table_s2_suppst2.xlsx-Table_S2-Table_S2_Coefficients_of_the_PD-1T_signature_genes_used_in_the_prediction_model

Paper: PMC10870113
